Paper: PMC2567339
Gene lists read by software from the paper's tables and supplementary files (Rummagene). Names were converted to human gene symbols, whatever the organism studied; row order is not kept.

Column: 1755-8794-1-46.nxml--Gene_Name
Caption: 4 and compile a list of regulators with connection degree ≧ 8 (see Table **2**)  Gene Connectivity only in inflammatory condition but not in normal conditionFOXL1TFAP2ASOX9GATA2AML1NR3C1
Genes (25): ABCF1, ADORA2A, ADORA3, ALOX5, AMBP, ANXA1, AOAH, BLNK, CCL18, CCR7, CEBPD, CXCL14, CXCL2, CYBB, FOS, GPR132, HDAC4, HDAC5, HDAC7, HDAC9, HPSE, IL17A, IL1A, IL1B, IL1R1

Column: 1755-8794-1-46.nxml--Gene_Name_1
Caption: 4 and compile a list of regulators with connection degree ≧ 8 (see Table **2**)  Gene Connectivity only in inflammatory condition but not in normal conditionFOXL1TFAP2ASOX9GATA2AML1NR3C1
Genes (23): AIMP1, CXCL8, IL22, IL6, IRAK1, ITGB2, KLK7, KNG1, MAPK10, NFATC3, NFKB1, NFKBIA, NFRKB, NR3C1, PLA2G4B, PLAA, REG3A, TACR1, TICAM2, TLR4, TLR7, TNF, TOLLIP

Column: 1755-8794-1-46.nxml--Regulator
Caption: 4 and compile a list of regulators with connection degree ≧ 8 (see Table **2**)  Gene Connectivity only in inflammatory condition but not in normal conditionFOXL1TFAP2ASOX9GATA2AML1NR3C1
Genes (6): FOXL1, GATA2, NR3C1, RUNX1, SOX9, TFAP2A
